Paper: PMC4512847
Source: Rummagene, which extracts columns of genes from supplementary tables. Genes are given as human symbols even where the study used another organism, and not in the table's order.

Column: v1.xml-Table_3-Antibody
Genes (10): B3GNT2 B3GNT3 B3GNT8 MGAT1 MGAT4A MGAT4B MGAT4C MGAT5 MGAT5B VCP

Column: v1.xml-Table_4-Enzyme
Genes (9): B3GNT2 B3GNT3 B3GNT8 MGAT1 MGAT4A MGAT4B MGAT4C MGAT5 MGAT5B
